Paper: PMC6059696
Source: Rummagene, which extracts columns of genes from supplementary tables. Genes are given as human symbols even where the study used another organism, and not in the table's order.

Column: mmr-18-01-0067.nxml--Unnamed_1
Caption: P (S100P), were differentially expressed in MIO compared with both senile and postmenopausal OP (**Table III**)  Differentially expressed genes in MIO compared with NCs and senile and postmenopausal OPAHSPCA1HBDJCHAINRP2S100PTMCC2
Genes (39): RICTOR, TMEM170B, SLC71A2, EPB42, FAR1, HLA-DRB1, MBNL3, DEFA3, MYOM2, HBG1, FBXO7, TRIM58, GMPR, VCPIP1, DSC2, WASHC4, RPS3A, ALAS2, TNS1, FCGR2C, SNCA, PNPLA8, RPS7, HLA-DQA1, HBG2, ABCA1, GNG10, SLC4A1, ZFYVE16, SP3, DCP2, HFE, TUBB2A, TET2, VWCE, CLK1, SLC6A8, SELENBP1, TSPAN5

Column: mmr-18-01-0067.nxml--Gene
Genes (7): HBD, JCHAIN, RP2, AHSP, S100P, CA1, TMCC2
